Paper: PMC12704738
Source: Rummagene, which extracts columns of genes from supplementary tables. Genes are given as human symbols even where the study used another organism, and not in the table's order.

Column: pnas.2517668122.sd02.xlsx-A-EMT-miR-140-3p
Genes (921): ZNF703 SRSF6 USP9X GDPD5 EYA1 SYNJ1 SH3RF1 OMG MDN1 GOLGA8K PRP4K POGZ MAFK TMCC1 DCBLD1 SLC1A2 GOLGA6D ARFGEF1 EPHA4 JADE3 LANCL3 GOLPH3 ADAM10 PRRG3 RHOC VPS54 NDFIP2 CPNE1 FOXK2 ADAM17 RLIM AP5M1 MAP1LC3C B3GNT2 DPYSL2 CHD2 CREB3L2 FUBP1 GSK3B NPTXR KIAA1958 RHOU PLD1 CSNK1D MTCL3 POM121C HECW1 ZBTB8B GOLGA8O EMC1 MAP7D3 PCSK7 IRS2 ZNF544 RAN SNCB BPNT2 EML1 MEF2A CYP1B1 RAC3 GLYR1 GTF2A1 GPER1 ZNF268 RMND5B NETO2 TTC28 AGPAT5 VSX2 VCAN CAPN7 ZNF655 GOLGA8M PRPS1 CALHM4 PTGFRN DTX3L ADAMTS6 PLXDC2 CPED1 BNIP3L FNDC10 ANK1 KAT2B TENT5A DCANP1 ZNF517 TMCO6 ZNF347 TCF4 TMEM200A MUC5B NELFB TRPS1 RREB1 RIMS1 SMG1 ABLIM1 NEU3 SRP68 SEMA3C IQSEC3 PPP3CB CPEB3 NCOA2 PDE10A PCSK2 ANKRD50 BHLHA15 APLP2 LIN28B TRERF1 EGLN1 GOLGA6B PSMA5 NCAM1 ZBTB20 ADAMTS3 LANCL2 GRIK4 DIP2B ELOVL1 ETS2 B3GNT4 GPR68 RSBN1 DPY19L4 LPGAT1 BRPF3 ERC1 GRK2 USP32 PRKCB PRKCQ GLCCI1 INO80D VPS26A TNRC6C SEMA7A ATL2 SLC16A12 ITM2B DBNL CNKSR3 ONECUT2 VEGFC APPL1 SMU1 REST UBE2D4 ZSCAN29 ZNF285 TRAF2 FOSL2 BCL11A PLAG1 FGF9 C6orf120 ARMC1 PCDH11X DOK1 OLFM2 SLC12A5 RANGAP1 COPS4 TENM4 EDARADD AJAP1 PGRMC2 ANKRD62 CCR8 SHLD2 HIF1A FZD7 PYGO1 PKP3 RAP2B NOC3L EAPP MON2 FMNL2 PGAP6 PTPRM C2CD2 SPR LHPP ZNF226 UBE2F SLC6A15 EPHB2 KALRN DTX2 NGLY1 CERS1 MYL3 ECE1 USP6 C1orf115 CCM2L MYBL1 BAZ1B PYROXD1 NFASC AKAP7 GMPPB SYNGR2 NUP88 MIER3 PAXX MMP17 OSBPL3 PAPOLB TOM1L2 ARRDC3 OSBPL2 AKAP12 NPBWR1 CNR1 BRD1 SLC4A7 RNPEPL1 BRIP1 PFKL MYOZ3 LPL EI24 NFIA WNT7B ZNF34 ZBTB35 APH1A ZNF536 SCAMP5 ARIH1 GPR158 CNOT2 PHF14 RAD51 HIC2 ATG2B GUCA2A TTPAL ACTB HIRA PDYN PIK3IP1 SOWAHC SYNE1 ZMYM3 TRIM27 RCAN2 ANGPT1 FBXO32 CELF1 ZBTB34 PTF1A SCD GMFB EGR3 SLC48A1 LARGE1 NPTX2 TM9SF4 LEMD3 MRPS7 ZNF609 NHLRC2 DNAJC6 MEGF6 ZNF99 RNF144A SRPRA PURA CXADR CRIP2 UGCG RPS6KA2 RNF40 HAPLN4 NAA20 GLYCTK ADAMTS5 TBC1D23 FZD1 RBBP6 UBN1 PCK1 BTG1 ZNF440 ZNF780B GPR35 SLC25A6 KCNH1 CCDC80 CNST ZNF214 NF1 LIN54 DUSP16 SLC6A9 PPM1H CHKA TSPAN3 POTEM TEDC2 MPRIP GUCY1A2 ASPH TMEM33 ADGRL3 EN2 DNMT3B GOLGA8H SEC31A PACRGL UBXN2B POTEF FOXI2 NCOA3 AAK1 OSBPL11 FADS6 MORF4L1 FTH1 SLC44A5 PAFAH1B2 SPAG6 BNIP1 PPM1G SPIN1 CRP LRP3 SLC6A5 AMD1 SORBS2 PITPNM2 PDE5A BMPR2 DACH1 ANKRD13B TENM2 RUNX1T1 ELAC2 CCDC91 ABCA3 ATP1B1 HSPA9 POTEJ POU2F1 AGAP4 BLCAP SAXO1 PRPF18 CAP2 SNIP1 FBXL16 SNORC CPEB2 LARP1 NDST4 AFF4 PCDH1 NT5C1B-RDH14 STXBP5 GOLGA8N SLC23A3 NR2F1 ZNF425 RAB40C RAD51AP2 RAB18 RBMXL1 EPHA6 PSKH2 SPAST KCNB1 RASGRF2 JPH3 ATP8A2 ABL1 TSPAN7 E2F1 TMEM52 BTBD6 SIK2 SSBP2 ELAVL1 GALNT15 SLC5A3 COL4A5 APC2 PLS1 PXK RPGRIP1L GUCY1A1 PTGR3 RFX4 PTBP1 FAM76B CTR9 DGKA ADGRL2 COL5A1 EDRF1 CDK14 MTSS1 UBE4B SMAD3 LASP1 RAB7A MAFF SEC24B OLFML2A KDM2A KCNC3 PHF1 TACR3 DCLRE1A TMEM163 TRAPPC10 CDC42EP4 DCHS1 RAD51B RAP2A FURIN DDIAS DPYSL3 ENOSF1 MARK1 EML6 KIAA1549L PRKAR2A GOLGA6C IL31RA NCAPD3 TBR1 RAB8B CYB561A3 ITGA6 NHLRC4 FCHSD2 HECTD2 NLGN4X FGF2 C19orf25 SRI PPP6R3 CDYL FKBP8 PENK ATP2B4 CELF2 MTURN ZDHHC18 NEURL1B CREB5 BTRC MC1R ZSWIM6 BICD2 HIPK1 SARM1 KCNQ4 USP49 USP54 FAR1 POM121 RNF168 ARHGEF38 HTATIP2 IKZF5 LYPLA2 NAT9 TP73 PPP2R2A CAP1 RALGPS2 ASAP1 SP2 ARHGAP6 ACY1 PIK3R5 RASD1 NT5C1B UBE2E3 VASN COG1 CDK18 GOLGA8R BRF1 APBB2 HSPG2 PTCH1 VKORC1L1 PRSS23 TMEM234 VAPA MAN2A1 HNF1B VPS53 KCNA6 ZFYVE27 AGFG1 YAF2 B3GAT2 ZFHX3 TENT5D SOX9 LRRN1 ZNF281 ZNF233 TNPO1 FRYL ATP11C RAVER2 KCNRG RRAGC NAA50 CDKN1B PPP4R3A NEO1 ZNF107 NRIP1 SH3BP5 RAC1 CSNK2A1 RPTOR NR3C2 RFNG ZNF394 GRB2 KCND3 WAPL SRF RAB28 NR3C1 MMP16 RNGTT REEP1 POTEE FNDC1 EEIG1 PACS1 JADE2 PHPT1 TPT1 AGAP1 GOLGA8J CDK17 GNAT1 LTBP1 P2RX6 INTS6L KMT2A ASPHD2 VTI1A PROSER1 ZNF354C COPS7B LMF2 ZNF630 SLC24A4 ABCA10 KIF5B GABPA RDH14 LMO2 COL8A1 GIMAP1-GIMAP5 WASHC2C EPS15 RNPEP CIRBP TRIM11 SLC35A1 AGAP6 MEX3B ZNF282 ARID1A KCTD6 EIF1 CHST10 GPR37 PPP1R12A KCNJ13 COLQ HGF ANP32A SKIL NPAS3 ATP11B PI4K2A WDR59 MAPK1 RYR2 KCNC2 HOOK3 PET117 ATCAY WASHC4 CHST1 EMC8 PCDH17 TSHZ2 RPL24 GFRA1 TNRC6B ASPNAT EFNA5 BMPR1B TAB3 CACNB4 MTF1 ATAD2B METTL27 THRA BCL7A POMGNT1 WDR81 FRS2 FICD ANTXR2 ZNF821 ZDHHC17 PCNX2 BCAR1 HS3ST2 CABLES2 NPLOC4 SH3D19 ALDH1L1 ACADSB CASTOR2 FBXO34 GLT8D1 SKOR1 ADD3 TUBB6 FPGS WNT3A FOXB1 MLX KCTD8 SCN8A CLCN4 KBTBD8 CDC42 GOLGA6A KPNA1 IL6ST SOS1 NTN1 PIP4K2B ARID3B RHOT2 NID2 ZNF780A RASSF7 NFAT5 SYT1 ZNF141 ERBB2 NRARP FOXP4 WWTR1 RTTN ELAVL4 PTP4A2 CNTD1 SEMA4D ARHGEF16 DOCK7 PTN UBASH3B LIMD2 RAB2B ZNF445 LRIG1 PAPOLG SERINC5 GCN1 EYA2 MAPK8IP1 ZNF584 ZNF616 PTPRN ZHX1 ARL8A INSYN2A UBE3C PANK1 DST BATF NUMA1 PHC3 KCNH2 HNMT KLF13 CLOCK OPRL1 ABHD14A-ACY1 KLHL4 MDM4 UNC5D PPM1J ZFHX4 NUS1 MBNL3 SRSF10 TUBA4A STOX2 LAMC1 GLRA3 MED13 VWA1 CHD5 EED MOSPD1 QSER1 NOL4L CBLN2 TLN2 TNS4 SLC44A1 IWS1 ATP8A1 UGT8 GLO1 C1orf210 LAMA4 GNB4 KRAS TCOF1 LIN7A IP6K2 IL18BP HACD1 PCGF5 FOXF1 TOR4A NOL4 HARS1 NEXMIF MADD ID4 SCAMP1 KLF12 TGIF2 GPAT4 SRSF7 NT5DC1 GPM6B CBX2 C1QTNF8 CSMD1 NBR1 PTPRN2 SPART PRRC2C KDM3B HEXA PRKCE SET EDA HS3ST5 UCK2 ANOS1 RBM25 PAK3 ETFDH NUFIP2 DLGAP4 SMIM14 ECEL1 SYBU CASZ1 AP2M1 ARID5B RNF14 SRRM3 TRIM33 SMARCD1 ARHGAP1 STRBP TRAPPC9 GRB10 ZC2HC1A BCL9L CRISPLD1 NDST3 TMEM178B HPCAL1 GATAD2A ZNF350 RNF38 SBF2 POTEI NAA30 ZBTB21 UCHL5 FCHSD1 GABRB2 ZNF275 FNDC3B MAN1B1 DIPK2A SNX3 CDH4 PNCK PNPLA2 PPP3R1 FBXL4 CDPF1 TGFBR3 ZNF343 GRM5 SALL3 HDAC7 ARHGEF12 ASPN PITX2 RAX2 CEP350 XKR7 PLCG1 POTEG KIRREL1 STK10 SLC4A10 KCND1 WNK2 ARL5B PCDHB16 GJA5 PPP4R2 PALM MKLN1 TMEM132C TRIM2 MCTP2 N4BP3 ALK KDM7A MYO1G HEY2 MTMR11 TIFAB SMAD1 RBM24 PKM AGAP9 UPK3B LRRC41 FAAP100 AKIRIN2 AGAP5 NDOR1 BNC2 TOR2A GRIN2A ZNF827 PPP1R3A PPM1L STX16 HIP1R SFPQ ELF1 NACC2 ZFR LARP1B MAGI2 RGP1 TTC39C UBE2N MMS19 ALKBH3 SASH1 SEMA6A PBX3 AKAP1 RNF150 RALA MAP2K2 SOCS6 ARHGAP5 PIANP ASB13 DUSP8 KHSRP VANGL2 NFE2L1 TTC33 GRIA4 HYAL3 CCDC144A MSI1 PTPRK KPNA4 ACTA1 PAFAH1B1 DAB2IP UBE2D2 AFF1 ILDR2 RPS6KA6 FAM199X FIGN GSTA5 CYFIP2 ROBO1 DIP2C MTA3 MRPL33 PRTFDC1 CLCN7 SP9 TCF12 LMO4 GRIA1 CHPT1

Column: pnas.2517668122.sd02.xlsx-B-MET-miR-363
Genes (91): NOL4 FGA BTBD6 MYT1 LCOR LARP4 PPP2R3B DCP1B LIG4 CA10 KCNT2 ZRSR2 PLEKHG7 PDPN SLC8A3 SYNJ2BP TOX3 COL8A2 DPY19L1 PCDH18 TPK1 GBGT1 STK32B ATRN PDE10A CUL4A OPN4 POLR1B STK39 RMI2 DUSP7 FAT1 ADGRD1 CCSER1 RNF150 TTL PREP RNF32 AMPH POLN NFATC2 MYPN ZNRF2 WBP1L COL3A1 TRIM32 DDB1 SLC17A6 MTCH1 AP3D1 AGGF1 DCX SATB2 EREG CHD1L EPS8 NEMP2 STOM NXT2 CDH2 HEPHL1 VGLL3 SLC39A8 KLHL14 SLC25A6 OR51E2 CTTNBP2NL TRAF6 BEND6 KPNA4 GEM LETM1 JAZF1 GLCCI1 KLHL1 USP3 LONP1 PLEKHA1 PAICS SYTL3 RIMS1 EDIL3 ANO1 CDCA4 DNAJB14 H3-3B CHAC2 TBC1D2 R3HDM1 MYO1B ACVR2A
